Gene lists read by software from the paper's tables and supplementary files (Rummagene). Names were converted to human gene symbols, whatever the organism studied; row order is not kept.

Genes (7): IFT22, IL13, TRIM33, DCN, DDX3X, FOS, EEF1A1
Column: 1743-422X-10-279.nxml--Identified_gene
Caption: mock-infected duck tracheas was analysed by real-time PCR. Each individual RNA sample (see section **2**)  Primer sequences used in real-time quantitative PCRB-actinDCNDDX3XEEF1A1FOSH-RasIL13RABL5RhoATRIM33

Paper: PMC3848638
